Paper: PMC9441910
Source: Rummagene, which extracts columns of genes from supplementary tables. Genes are given as human symbols even where the study used another organism, and not in the table's order.

Column: fneur-13-978532.nxml--Unnamed_4
Caption: Furthermore, a total of 22 disease-causing variants were identified, 15 of which were novel (**Table 2**)  Likely causative variants identified in patients with hereditary optic atrophyOPA1NR2F1SOX5SPG7NBASPTPN23TMEM126AWFS1SSBP1
Genes (5): NR2F1, PTPN23, SPG7, SSBP1, TMEM126A

Column: Data_Sheet_1.docx-1-Gene_HGNC
Caption: primarily performed using the customized NGS panel analysis with 429 or 595 targeted genes (**Supplementary Tables 1**)  Click here for additional data file
Genes (45): ABCA4, ATP1A3, BBS1, BBS4, BBS5, CEP290, CHM, COL11A1, COL2A1, CPLANE1, CTNS, DHDDS, ELP4, ERCC6, ERCC8, FKTN, FOXC1, FRMD7, FTL, GALT, GLA, GNAT2, GPR143, IMPDH1, LCAT, MYO7A, NF2, NMNAT1, OAT, OCRL, OFD1, OPN1MW, OVOL2, PAX6, PDHA1, PEX7, PITX2, PPT1, PROM1, PRPF31, SDCCAG8, TIMM8A, TRNT1, USH2A, WFS1

Column: Data_Sheet_1.docx-2-Locus; Data_Sheet_1.docx-2-Gene_HGNC
Caption: primarily performed using the customized NGS panel analysis with 429 or 595 targeted genes (**Supplementary Tables 1**)  Click here for additional data file
Genes (9): ACO2, AFG3L2, DNM1L, OPA1, OPA3, RTN4IP1, SSBP1, TMEM126A, YME1L1
